Paper: PMC7413900
Gene lists read by software from the paper's tables and supplementary files (Rummagene). Names were converted to human gene symbols, whatever the organism studied; row order is not kept.

Column: 13353_2020_Article_569.nxml--GENE
Caption: signatures between CS and NS LUAD patients with biological differences amid them between (Table **4**)  1150 DEGs with log fold change values − 2 < LogFC < 2PRG4OGNSCGB1A1C19orf59ADH1BADAMTS8FCER2RETNAGERC10orf105HSD17B6C6ABCA8INMTC1QTNF7HES6GPC2GCLCLRRC16BMLLT11GLDCHPDLMTL5PRH2ABCC2
Genes (23): ATAD2, AURKB, BRCA1, BUB1, CCNB1, CDC45, CDC6, CDC7, CDCA2, CDK1, CDT1, CHEK1, DLGAP5, E2F1, E2F8, EZH2, MAD2L1, MCM8, MELK, RRM2, SACK1D, TK1, TYMS

Column: 13353_2020_Article_569.nxml--Name
Genes (25): ABCA8, ABCC2, ADAMTS8, ADH1B, AGER, C10orf105, C1QTNF7, C6, CARMIL3, FCER2, GCLC, GLDC, GPC2, HES6, HPDL, HSD17B6, INMT, MCEMP1, MLLT11, OGN, PRG4, PRH2, RETN, SCGB1A1, TESMIN

Column: 13353_2020_569_MOESM1_ESM.docx-5-GENE
Caption: respectively. A series of clinical traits for TCGA patients are shown in Supplementary Table **S1**  (DOCX 4033 kb)
Genes (182): ABCC2, ADAM11, ARHGAP11A, ARHGEF39, ASPM, ASXL3, ATAD2, AUNIP, AURKB, BIRC5, BLM, BUB1, BUB1B, CABP7, CAMK2N2, CARMIL3, CBS, CBX2, CCDC150, CCNA2, CCNB1, CCNB2, CDC20, CDC25A, CDC25C, CDC45, CDC6, CDCA2, CDCA3, CDCA5, CDCA8, CDK1, CDK14, CDKN3, CDT1, CENPA, CENPE, CENPF, CENPI, CENPW, CEP55, CHEK1, CHML, CIP2A, CKAP2L, CLSPN, COL10A1, CTSV, CYP4F22, DDIAS, DEPDC1, DEPDC1B, DLGAP5, DNA2, DNMT3B, DSCC1, DSP, E2F1, E2F2, E2F7, E2F8, ECT2, EIF4EBP1, EME1, ERCC6L, ESPL1, EXO1, FAM24B, FANCI, FBXO43, FOXM1, GCLC, GGH, GINS2, GLDC, GPC2, GPR19, GTSE1, H2BC11, HASPIN, HELLS, HES6, HJURP, HMGA1, HPDL, HROB, IQGAP3, KIF11, KIF14, KIF15, KIF18B, KIF23, KIF2C, KIF4A, KIFC1, KNL1, KNSTRN, KPNA2, MAD2L1, MAP6D1, MAPK8IP2, MAST1, MCM10, MCM2, MELK, MEX3A, MFSD2B, MKI67, MLLT11, MTBP, MTFR2, MYBL2, NCAPG, NCAPH, NDC80, NEIL3, NEK2, NUF2, NUSAP1, OIP5, ORC1, PARPBP, PBK, PCDH10, PCLAF, PFN2, PGC, PIF1, PIMREG, PKMYT1, PKP2, PLEKHH1, PLK1, PLK4, POLE2, POLQ, PRC1, PRH2, PRR11, PSRC1, RACGAP1, RAD51, RAD51AP1, RAD54L, RECQL4, RIPPLY3, RNFT2, RRM2, RUMY1, RUMY2, RUMY4, SACK1D, SAPCD2, SGO1, SKA1, SKA3, SLC7A1, SLC7A5, SPAG5, SPC24, SPC25, STC2, TBC1D31, TEDC2, TESMIN, TET1, TICRR, TOP2A, TPX2, TRIP13, TROAP, TTK, TXNRD1, UBE2C, UBE2S, UCHL1, UCK2, UHRF1, WDR62, XRCC2, ZWINT, ZYG11A

Column: 13353_2020_569_MOESM1_ESM.docx-7-Gene
Caption: respectively. A series of clinical traits for TCGA patients are shown in Supplementary Table **S1**  (DOCX 4033 kb)
Genes (14): ALDH1A2, AOX1, C10orf105, CNTNAP2, CTSH, FCER2, GINS4, GPD1, MLLT11, OGN, PLA2G2A, PRG4, SYT1, UCHL1

Column: 13353_2020_569_MOESM1_ESM.docx-7-Gene_1
Caption: respectively. A series of clinical traits for TCGA patients are shown in Supplementary Table **S1**  (DOCX 4033 kb)
Genes (11): ASXL3, CLDN18, CYP4F22, KLKB1, LRRC36, PLA2G2A, PRG4, PRH2, REEP1, WIF1, ZNF804A

Column: 13353_2020_569_MOESM1_ESM.docx-9-CbioPortal_Lung_Adenocarcinoma_TCGA_Provisional
Caption: respectively. A series of clinical traits for TCGA patients are shown in Supplementary Table **S1**  (DOCX 4033 kb)
Genes (31): AHNAK2, AKAP9, ANK3, BRINP1, COL6A3, CPS1, DMD, DNAH5, EGFR, FAT3, FLG, KEAP1, KRAS, LRP1B, MET, MUC16, MUC17, NAV3, PCDH15, PIK3CA, RYR2, RYR3, SPTA1, STK11, TP53, TTN, USH2A, ZFHX3, ZFHX4, ZNF536, ZNF804A

Column: 13353_2020_569_MOESM1_ESM.docx-10-CbioPortal_Lung_Adenocarcinoma_TCGA_Provisional
Caption: respectively. A series of clinical traits for TCGA patients are shown in Supplementary Table **S1**  (DOCX 4033 kb)
Genes (22): ADAMTS12, AHNAK2, APOB, BCLAF1, DST, FAT3, FLG, LRP1B, MUC16, MUC17, NAV3, PCDH15, RYR2, SAMD9, SI, TP53, TTN, USH2A, XIRP2, ZFHX4, ZNF536, ZNF804A

Column: 13353_2020_569_MOESM1_ESM.docx-11-CbioPortal_Lung_Adenocarcinoma_TCGA_Provisional
Caption: respectively. A series of clinical traits for TCGA patients are shown in Supplementary Table **S1**  (DOCX 4033 kb)
Genes (10): ARHGEF12, EGFR, KRAS, MUC17, NLRC4, SMAD4, SPTA1, TP53, TTN, USH2A

Column: 13353_2020_569_MOESM1_ESM.docx-12-Gene
Caption: respectively. A series of clinical traits for TCGA patients are shown in Supplementary Table **S1**  (DOCX 4033 kb)
Genes (25): ACTA2, CDH11, CTNNB1, DDR2, DSP, ITGB6, KRT18, KRT5, KRT8, LAMA2, LAMA3, LAMA4, LAMA5, MMP2, MUC1, OCLN, S100A4, SDC1, SMAD2, TCF3, TCF4, TJP1, VIM, ZEB1, ZEB2
